Paper: PMC7417788 (part 2 of 7)
Source: Rummagene, which extracts columns of genes from supplementary tables. Genes are given as human symbols even where the study used another organism, and not in the table's order.

Column: 13238_2020_762_MOESM2_ESM.xls-Supplementary_Table_4E-Unnamed_1
Caption: Supplementary material 2 (XLS 3266 kb)
Genes (356): N4BP2L2, HCK, RALY, IFITM3, SCN9A, ATP5MF, PLP2, CCNL1, NDUFB2, NDUFA2, THEMIS2, GSTM1, EDF1, SHISA5, PLEK, MEF2C, DUSP23, HMGA1, BICD2, GALK1, NDUFS8, COX5A, TIMM10, NBPF14, IL6R, LUC7L3, FXYD5, NUDT14, LSM10, MRPL11, LAMTOR2, BET1L, KXD1, NOL7, PID1, VSIR, RETN, CPNE3, HCFC1R1, TBCB, UTY, HINT2, NDUFB9, DPP7, RNH1, SERPINA1, CD180, S100A10, SMARCB1, SERTAD3, MRPL34, SRA1, DHPS, TIMP1, SF3B4, PRMT2IP, PDCD5, ANKRD44, TTC3, COMT, PLEC, DGCR6L, CFP, TMEM219, FCGR2A, CIMAP1B, CYBC1, PRDX5, CDKN1A, CRTAP, DDT, KMT5B, ZFP36, NSF, SRSF11, ISG15, ZYX, SLC75A1, ANAPC11, CTCF, KMT2A, RNF7, FSCN1, PSMB9, KRTCAP2, EIF5, FRYL, CLEC12A, PPA1, UPP1, ATP5PD, NDUFS5, TUBA1C, LGALS1, MARCHF1, CDC37, UBXN1, ASH1L, SCAND1, CCDC50, BBLN, DUSP2, FOSB, EIF3I, PAXX, SIGLEC14, TPI1, GPX4, IFI30, CD68, GAPDH, LAMTOR4, ALDH2, IDH2, CHD9, PCBD1, ISG20, PSMC5, FPR1, PRELID1, DDX17, APRT, OGT, PSMB10, IL7R, TUFM, NRBF2, ETHE1, PLD3, PPDPF, PIM3, LUC7L2, NDUFS7, COX7A2, SMDT1, IFITM1, ALDOA, ZNF385A, CHMP2A, RAB34, HLA-DQB2, RGS18, PSMG4, ADISSP, METTL26, ZBTB7A, LPGAT1, NBPF19, LY6E, HLA-DQA2, SCAF11, DDIT4, BST2, CHLSN, MYDGF, NOP10, BLVRB, TRMT112, LAMTOR1, NR4A1, NDUFA12, PCBP1, PARK7, CCL3L1, LRPAP1, LSM7, SHOC2, BANF1, PSMA7, ADRM1, PSMD8, CXCL8, SYNGR2, GADD45GIP1, GSTK1, ELOB, NDUFAB1, MX1, ATP6V0B, YBEY, MT2A, ARL6IP6, F13A1, JMJD1C, ZRANB2, PER1, PGLS, PSMB6, CASP4, NR3C1, LYN, PLBD1, LMNA, DBI, ARAP2, TRAPPC1, COX5B, RBCK1, NCBP2AS2, TASL, MT1X, SAT2, IFITM2, PTRHD1, ARHGDIA, PYCARD, LGALS3, S100A11, CRIP1, SDHB, TKT, NELFE, SNRPC, FAM174C, NKTR, CCDC85B, GADD45B, NFE2, SELENOW, NDUFA7, R3HDM2, VAMP5, WDR83OS, MYLIP, IL1B, COXFA4, TTC14, IDH3G, CCL3, MON2, UTS2, WASHC1, ENSA, ATP5F1C, MDH2, BSG, RSRP1, HAX1, TRMT13, DNAJC15, PSME2, UQCRC1, MRPL54, ATP5PF, LAP3, ANXA2, CDK2AP2, SMARCC1, ADRB2, TALDO1, SCNM1, ASGR1, MRPL41, C19orf53, MRPL21, NAA10, TNKS2, BPTF, ZNHIT1, HBB, CLEC10A, LIMD2, ABT1, DOK2, DNAJC4, CD1C, AURKAIP1, FKBP2, COX6A1, WAS, PKN2, NRROS, HIGD2A, TIMM17B, DNPH1, UBE2L6, RBM39, ZNRD2, PSMB3, FCN1, CSNK2B, BID, ATP6V1F, TSPO, C1QB, ARHGAP9, RNMT, EID1, RNASEK, PTCH2, EIF3G, MT1E, PSME1, ATP5F1D, ACTR2, H2AJ, ATP6V0C, SELENOH, MTMR14, ID2, IL10RA, NAP1L1, ARF6, GUK1, NFKBIA, GLMP, SMCHD1, DEMA1, NBPF20, ITSN2, TNF, NDUFB11, PLAUR, CCL4L2, REV3L, UBE2V1, CEP350, FLNA, SNRPB, AUP1, YIF1B, AP2S1, ATP5MC1, COX8A, MALT1, VPS28, NHP2, ARHGAP5, UQCRC2, EIF4EBP1, PILRA, RGS10, ZNF217, MRPL43, CSTB, GNPTG, SF3A2, NDUFB4, TGFBR2, LDHA, RIN3, ARRB2, PKM, IER3, UVRAG, GMFG, GLS, MAD2L2, PSMA2, KLF6, OTUB1, LILRB3, HNRNPU, DYNLRB1, IGFBP7, NBPF10

Column: 13238_2020_762_MOESM2_ESM.xls-Supplementary_Table_5A-Unnamed_1
Caption: Supplementary material 2 (XLS 3266 kb)
Genes (927): ZMAT1, TNIK, ABT1, STK4, OST4, SHPRH, ARID4B, LPAR6, CLU, PBXIP1, ZNF426, SPEN, MON2, TRABD, CMPK1, AKAP9, PLP2, ITGB1, PUM2, HLA-DPB1, GPX4, PIAS1, P4HB, SESN1, KRAS, PSMB6, CHD6, USP15, NUP58, JUN, RICTOR, DCAF8, ZMYM4, SF3A1, MAL, PNRC1, COXFA4, SETD5, NFAT5, MED15, MRPL21, DYNLT1, GPBP1, ATP5F1D, NAP1L1, KDM6A, CEMIP2, ELF1, IPCEF1, TMC6, SELL, FAM107B, ADAM8, NR1D1, R3HDM2, RNF7, NHERF1, CD69, MEI1, CHD2, RAC2, LMF2, TC2N, CDK2AP2, TBCA, SRP54, PRELID1, ARFGEF1, PNPLA2, WHAMM, SELPLG, RIC1, UBXN4, IER2, SEC61B, MRPL41, TNRC6C, TALDO1, DRC8, SLC75A1, PHF14, TRIM44, RBMX, TUT4, RNH1, SEC63, GZMK, GSTK1, ZNHIT1, SERINC5, PPP2R5E, DIP2B, STN1, ITSN2, SYNGR2, PIM2, LUC7L2, BAZ1B, CASP4, NUP43, SLC39A10, RASA2, AMZ2, CORO1B, VDAC2, CLIC1, EIF3I, STK26, GLIPR1, ATAD1, HLA-DRB5, GADD45GIP1, ERP29, PCMTD1, DPYD, CD5, RAPGEF6, UFC1, COTL1, EIF1AY, MYLIP, NDUFC1, BCL9L, ARL6IP4, ATP5PD, TCF7, ITPR2, WNK1, URM1, ITGA6, NME3, SELENOW, ERGIC3, NDUFB9, VWA8, SON, ARID1B, CCNL1, NUCKS1, ZNF609, DOK2, RAP2B, SH3BGRL3, ARID5B, PLSCR3, MLXIP, MVP, KPNA4, LDHA, ABLIM1, MYOM2, RER1, CENPV, RBCK1, PPP1R3E, HELB, AQP3, NUCB1, PURA, STAT3, RBM8A, ZNF493, RNPC3, MAPRE2, PPIB, AAK1, RILPL2, CD74, NIPBL, TNIP1, CRLF3, HLA-DQB1, FUS, BCL2L1, SSBP2, UBXN11, STK38, NDUFC2, ARHGDIA, CD40LG, SURF4, LIME1, NUDT2, S100A9, GAPDH, PECAM1, JPT1, RHBDD2, GTF3C6, UVRAG, ERCC6L2, XPO1, NAA16, DUSP4, HSPH1, STAG2, RNASET2, SHKBP1, CDC40, TMUB1, TMEM179B, CTCF, TMEM160, PCBP2, PFDN1, ACAP2, UTS2, PTP4A2, CELF1, NEMF, LEF1, UQCRC1, TRADD, ARF5, OXNAD1, RUNX1, HNRNPH1, LMBR1, SULT1B1, JTB, NBPF20, CUX1, ZNF439, ASH1L, CDC37, NCF4, CCDC85B, RCAN3, UPF2, FOXP1, BLVRA, AURKAIP1, ISG15, MGST3, PEX39, RNF187, MMP28, KRTCAP2, NREP, INO80E, ATRX, NDUFB10, VSIR, SSR2, PLCL1, RELCH, NSD1, SELENOK, PDS5A, GPR15, ZFP14, SOX4, INTS11, CHD3, TBCK, NFATC2IP, MRPL9, TRDMT1, MAP4K1, GPR171, PPDPF, LRRN3, CAMK4, USP9Y, RALY, CREB1, LDOC1, TNKS2, PIM3, CSNK2B, SLC12A6, TNFRSF4, PCGF5, TRA2A, TIA1, FOSB, GABARAP, FNTA, BRK1, OVCA2, CHD1, SATB1, ARF1, CISH, DDX17, HNRNPD, SPSB3, NCBP2AS2, CHMP2A, MAPKAPK3, AIP, CD58, MARCKSL1, NUP153, TBCB, CELF2, CD2, SRI, POGZ, SUZ12, PDIA6, PRKACB, GTF3A, DEFA3, DYNLT2, CEP350, SLC16A10, SLC7A6, MYO1G, TTC14, GLG1, SCAND1, TTC3, MTR, VPS28, UBXN1, THUMPD1, ZNF581, CREBRF, NDUFA6, HIPK2, SIT1, ZC3HAV1, DYNLRB1, MT1E, PPM1B, PPA1, REL, NBEAL1, TXN, SSR4, NDUFV2, HLA-F, NOL7, ATM, FUT7, GPI, HMGA1, JAK1, SLC16A7, EMC4, NIPAL3, SNRPA, YIPF4, CBL, TRAPPC1, SPG7, SOCS2, XRN1, DOCK10, PCED1B, ZMYM2, RAN, ZYX, SPOCK2, CAPN2, KCNQ5, MSL3, CAPG, CREBZF, PCF11, DDOST, RSRP1, MRPL37, LOC102724023, ICAM3, RASGRP1, ATP6V0B, FOXP3, SERPINB9, NFKBIZ, IFITM3, SCAF11, SNRK, CHCHD2, NSUN6, NUCB2, HSF1, PASK, UCP2, IL17RA, RALGAPA1, NDUFA12, PSME4, RALGPS2, RETREG1, MYDGF, STK17B, YWHAQ, LYZ, RABAC1, HLA-DRB1, ZRANB2, RELA, TGOLN2, INPP4A, ESCO1, SAP18, MDH2, PNISR, TUFM, NINJ2, N4BP2L2, SELENOM, SRSF11, LY6E, MINK1, OGA, CDK13, POLR3GL, PTPRC, DEMA1, DDIT4, KMT2C, PHF20L1, LSP1, CYB5R3, ANKRD17, GSDMD, EML4, HINT2, RNF144A, IGFBP3, ITGB7, WAS, CAPN7, CST7, CLEC11A, APRT, SMCHD1, OXA1L, CD96, KRIT1, KLF2, DALRD3, PPP1CA, IL2RA, NPDC1, SNU13, CTSA, THOC2, NME2, PKM, ENOSF1, CD3G, UBE2V1, CSRP1, PAXX, EZR, FOS, SUPT4H1, MAF1, RBM39, PSMC1, NCOA3, SIVA1, ZC3H11A, TNRC6B, ARGLU1, FAM174C, NUDT4, VOPP1, PI16, HERPUD1, GLIPR2, PDE7A, LNPEP, PPM1K, SCML1, DENND2D, SLC36A4, ANXA5, SOCS1, ZBP1, PAQR8, KMT2A, SLC38A2, SLC3A2, AIF1, PCBP1, MRPL43, ISCU, ARRB2, NR3C1, KPNB1, STT3B, COMTD1, HNRNPR, APH1A, MALT1, BUD31, CLPP, AUP1, CD164, CASP1, PCSK5, MEF2A, TMEM263, PLAAT4, ARPC1B, RBL2, TAPBP, HIGD2A, ID2, MDM4, ERBIN, PPP4R3A, FNBP4, MT1F, ELOVL5, MAML2, YY1, ANXA1, HSD17B12, ZBTB20, TUBA1C, NBPF14, ADD3, HBB, GADD45B, DNAJB14, TSC22D4, TCF12, UBL7, CCR10, ZNF75A, ARID1A, DCTN2, CRIP1, NSF, CALR, KDM5A, CLTA, NUAK2, PDCD5, FAM13A, KDM5D, OTUB1, SOCS3, TTN, USP33, RGS19, IL6ST, AHNAK, PRRC2C, COX8A, IKZF1, NIN, ZNF292, ENO1, RFXAP, PBRM1, LENG8, EIF3G, EDEM3, WASHC4, SSH2, SQSTM1, PFKL, DENND4C, NOG, PDE3B, DDT, UBN1, RNF167, PRDX1, JAKMIP1, DHX36, ZFAND4, PTPN4, CCNH, CD99, SENP7, SSNA1, ARHGEF9, NKTR, CARD16, SOD1, AFF4, TNFAIP3, PSMC5, STIM2, GSTM1, TLE4, ZFP36, KXD1, PRKD3, PRDM2, PPP1CB, FLT3LG, DUSP2, TAF7, GMCL1, MT1X, SERPINE2, PPIP5K2, IL10RA, MRPL57, ABHD14B, KANSL1, UHMK1, SMDT1, TSHZ2, SMG1, TSPO, SLFN5, MYCBP2, CHD7, JMJD1C, LGALS3, YTHDC1, PPP1R2, PRPF8, LUC7L3, PPP1R15A, TPI1, RPRD1A, DNAJC15, SNRPC, SECISBP2, CRIP2, EDF1, SNRPN, RNF125, STX17, LCLAT1, GNG5, TASOR2, UTY, PTPRCAP, NFKBIA, CPNE3, CXCR4, ARPC5, ADGRE5, RLF, NPAT, CNBP, RAP1B, RCC1, HLA-DQA2, WBP2, MTPN, PTGER2, PDK1, FRYL, S100A4, ZBTB11, MAPK14, RIPOR2, CCR7, PLAC8, HERC1, RBM6, COX5B, CBLB, CCDC107, SDF4, TGS1, DICER1, TAF15, SIGIRR, NSA2, ZNF101, ZFY, ATP5F1B, RBM25, BIN1, BCLAF1, SFPQ, TYROBP, VAMP8, SEC11C, ANKRD44, CHD9, HLA-DPA1, TNFRSF18, MT1G, DNPH1, REEP5, SRA1, OGDH, SH2D2A, PRR13, TNFSF8, LGALS9, SF3B1, BSG, B4GALT1, CAPN1, HNRNPU, ETS1, CDKN2D, PHB2, PWWP2A, NBPF26, EMP3, KDELR1, FAS, PRKCA, MRPS34, BEST1, G3BP1, PARK7, RASSF3, CCR4, PHYKPL, COX6A1, GUK1, ATP11B, SHISA5, PDIA3, PCSK1N, SF3A2, TGFBR2, MT2A, PSMA7, CNOT6L, MAP1LC3B, TAGLN2, HAX1, IL32, PSMB8, OGT, NHP2, RNASEK, STK17A, BATF, PSMB1, FAM8A1, TTC19, CUTA, S100A10, TIGIT, MRPL34, PGAM1, PPP4R3B, DPP7, FLNA, UTP23, IGBP1, NBPF19, PLCB1, LBH, GPR174, SMIM12, PAK1, UBE2I, SNTB1, PEBP1, RARA, AK5, CD70, TMEM41B, LMNA, S100A6, TMEM165, PRAG1, FBXL8, PPTC7, TMEM219, GPATCH8, NAA10, PHPT1, KHDRBS1, ATRAID, ANKH, PSMB10, MAP3K2, TMEM131L, H2AZ1, EIF3D, APBA2, DDX3Y, PIN1, WSB1, CDK12, ISG20, ARL6IP5, GCC2, WDR83OS, PRPF38B, COPE, DIP2A, ATP6V0C, TCIRG1, S100A8, TMEM106B, LRPAP1, HLA-G, ITGB1BP1, TSTD1, RHOG, CAMK1D, STX16, A1BG, BCL11B, TRIM56, TAGAP, ACTR2, REV3L, MAN2B1, MBNL1, CALHM6, PUS7L, TRNT1, ADRM1, UPP1, UBE2L6, EPM2AIP1, NDUFB4, IMPDH1, WASHC1, PRDM1, CUL5, EFR3A, NT5E, SEPTIN7, FAM117B, BRAF, NDFIP1, OPTN, FXYD5, VIM, TIMP1, SF3B4, BBLN, REX1BD, PSMD8, GATA3, NDUFAB1, JUNB, PIM1, ICAM2, SRRM2, HNRNPL, HSP90AA1, NRIP1, PSIP1, BIN2, PSME1, BACH2, KDM2A, EPC1, MYL12B, PRMT2, DGKD, SLC60A2, CCDC88C, PSMB9, ARPC3, SMARCC1, APPL1, S100A11, RBM26, DYNC1H1, SRSF1, NR2F6, NDUFS7, FIS1, ANXA11, HMGB2, SPG11, SET, ACTN1, TMEM168, SRRM1, SHOC2, C19orf53, DBI, PRDX6, RC3H1, EIF4H, TRMT13, CDK17, SNX17, CLEC2D, SNRPB, PLEKHA1, EMD, PSMF1, SLC25A36, CXCR3, H1-4, ANXA2, ANKRD12, TCF25, RNMT, MRPL54, UBE3A, CSTB, LGALS1, HIF1A, BPTF, VPS13A, TEX264, LAIR2, CNOT4, CHCHD5, FTSJ1, DUSP1, SENP6, DGCR6L, MAN2A1, TMC8, TWF2, ALOX5AP, PSME2, ALDOA, VPS8, PHF3, ICE1, UFD1, COX5A, MAP3K4, CLDND1, ARIH1, ABO, RGS14, MPST, LTN1, CYBC1, ZNF10, CNST, RESF1, WDR36, TNFRSF14

Column: 13238_2020_762_MOESM2_ESM.xls-Supplementary_Table_5B-Unnamed_1
Caption: Supplementary material 2 (XLS 3266 kb)
Genes (903): PYCARD, CCNL1, PXN, RUNX2, EBPL, CD69, ATM, PRF1, NDUFB10, PRELID1, AAK1, EIF4A2, SULT1B1, EIF3E, MSN, HSD17B12, MXRA7, PKN2, ABCE1, S100A10, XCL1, EMP3, RNMT, ACAP2, WAS, BACH2, FBL, ADAMTS10, CLDND1, GZMM, SFPQ, LYZ, ERCC6L2, LAIR2, RIC3, RAB3GAP1, KPNB1, CRLF3, SLC39A10, FLNA, CD27, BBLN, PLAG1, SRSF11, SLC4A10, SRSF5, CD300A, IFITM2, IFI27L2, ADAM8, CCDC107, DCK, CD63, JMJD1C, SDF4, ZNHIT1, PRPF38B, UBE3A, MPST, CAPN1, PTGDR2, DDIT4, CD3G, GSTK1, FAM117B, CSNK2B, TSPO, LMNA, DENND2D, PTMS, NREP, MAP1LC3B, ZEB2, SPG7, ZNF292, SIRT2, SEMA4D, ANP32B, GPR183, CEBPD, MAL, EIF4B, PRAG1, ABRAXAS1, DNAJC1, EEIG1, LSP1, R3HDM2, NSUN6, TNKS2, LUC7L3, MYDGF, DYNLRB1, PSMC1, OSBPL5, CCAR1, S100A6, CUX1, TESPA1, CASP4, PRKACB, NSF, YWHAQ, CSTB, NRCAM, ADGRE5, GABARAP, OPTN, CRTAM, SFXN1, PCF11, GSTP1, SETD5, YTHDC1, LAMTOR1, TAGLN2, LYAR, SERPINB9, HLA-DRB1, CASP1, SF3B4, CCL3, FNBP4, CHST12, GZMB, JUN, UCP2, CD81, ITGB2, LNPEP, WIPF1, PAQR8, NDUFC2, TMEM106B, ZC3HAV1, OVCA2, CENPV, XCL2, CXCR4, HPGD, PSMB10, PARK7, MDH2, PPP2R2B, ANKRD17, SERINC5, MSL3, IL2RB, PPP1R2, APBA2, TPRG1, HNRNPLL, SLAMF6, TAF15, KRTCAP2, MT1G, PYHIN1, HNRNPU, UTY, SLC12A6, CXCR3, TSPAN2, S100A11, ABO, ATP5F1D, SLC38A1, SOCS1, UBQLN2, CFLAR, SPTBN1, CELF2, PRRC2C, RHOC, NUP43, CX3CR1, SELPLG, FNTA, SINHCAF, ITGB1BP1, STMN1, POGZ, CD58, SUB1, ALDH5A1, ANXA2, F2R, MAP4K1, SAMD3, CD164, GPR155, SYNE1, RGS9, AUP1, UFL1, CUL5, PCBP1, NCOA3, SPINK2, HLA-DRB5, TNFRSF1B, ITM2B, CD9, SHISA5, IL2RG, NDUFA6, RNASEK, BLVRA, UBE2L3, IKZF1, LTB, SH2D2A, HIGD2A, SNRK, EFHD2, IRF1, NDFIP1, SSBP4, RAPGEF6, GRAMD1A, FYN, MARCKSL1, FOS, MMP23B, UTS2, ST13, EDEM3, NIPBL, PSIP1, AGPAT4, ZBTB20, ERGIC2, S100A9, SUZ12, NFAT5, DYNLT1, ZNF609, PPM1K, HNRNPH1, S100A4, OASL, LPCAT1, ANXA6, GTSF1, ITSN2, PSMA7, MRPL10, SASH3, PLEKHA5, MCRIP1, CYB561D2, HSP90AB1, LGALS3, DDX17, EPC1, TBX21, SCML1, NDUFB7, PDLIM1, GUK1, ARIH1, HBA2, ZNF75A, NINJ2, KLF7, PIK3IP1, ISG15, LIME1, PCMTD1, S1PR5, LDHA, MRPL41, SPON2, RGCC, DBI, RASA2, UXS1, PLAC8, CDKN2D, ERN1, ATF7IP2, ATRX, LEPROTL1, ISG20, PSMC3, GZMK, EOMES, LRPAP1, HSPH1, CD160, ZRANB2, IL17RA, CEP350, KCNQ1, RBCK1, NEMF, MEST, GPKOW, ETS1, JAZF1, HERPUD1, LY6E, ACAP1, G3BP1, GSTM1, UBE2E2, CTSC, HNRNPA2B1, IL6ST, ITFG2, COX5A, TGFBR3, PTPRCAP, SLC16A10, CDC37, IFNGR2, LDHB, ELOB, HLA-DQA1, IGFBP3, DPYD, HBA1, DNMT3A, PRDM1, RUNX3, CES1, CDK2AP2, NBPF19, FUS, ARMH1, NBPF1, GET3, APP, HACD4, TPI1, RBM25, KMT2A, MTR, SHKBP1, STOM, NTAN1, TMEM41B, LSM5, RNPC3, C1orf21, ACTN4, TIA1, ABRACL, CMC1, GLUL, CLU, NHLRC3, GNG5, TNIP3, CCDC66, EBP, SLC1A7, RGS10, LYRM7, ZMYM2, GLIPR2, TBXA2R, CD2, SLFN5, TRIM44, TUBA1C, LGALS3BP, WIPI1, CLIC1, SF3A2, MYLIP, ALOX5AP, PNRC1, FGR, DSEL, MATK, FAM107B, JUNB, KIR2DL3, TRIM56, GPBP1, SLC75A1, ZBP1, TBCK, AURKAIP1, CERS6, CCR7, PRR5L, MBNL1, SLC40A1, APOBEC3C, TTC14, RAB5C, EIF2S3, MBP, TMEM263, MRPL54, MGST3, PCSK5, RIC1, LAG3, RALGPS2, TBCB, MLXIP, GNAO1, AK5, ANXA1, PDIA3, PCBP2, RNF144A, ARF5, ZNF683, NPAT, RBM26, SRP14, ARPC2, TUFM, CAST, SNX9, PPIB, WDFY2, RCAN3, TCF7, VIPR1, KLRD1, BPTF, NIBAN1, LRRN3, JAKMIP1, TLE4, ARF1, RCAN2, CAMK4, C16orf54, NUP58, CHD7, AKTIP, HIGD1A, RNF138, ZBTB38, SRGN, ZFP14, POU2F2, CR2, UPP1, RAB27A, RSL1D1, KIR3DL1, RETREG1, BTG1, NKTR, PURA, RALY, APPBP2, NELL2, ZNF426, CHI3L2, ST3GAL1, ARHGAP15, CAPG, DOK2, SEPTIN6, PLAAT4, RHBDD2, SMIM29, IPCEF1, NBPF15, IL7R, H3-3B, KLRG1, SLC25A45, RNPEPL1, SRSF2, REV1, MT1E, BIRC2, FKBP5, FOSB, KDM2A, PPP1R15A, MYO1F, LILRB1, PSME2, PSME1, SELL, SMIM12, CNOT4, ZFC3H1, DYRK1B, NFKBIZ, FBLN2, HNRNPD, CBL, GCC2, CLEC11A, KHDRBS1, MED15, RNF167, HOOK1, ANXA4, CHMP7, COMMD4, ZBTB25, DUSP5, SF1, ILF3, FLNB, CRTC3, SH3YL1, DUSP1, ARL6IP5, CYSTM1, AHNAK, PRSS23, CALHM2, HLA-DQA2, TTC19, TEX264, ARRB2, NSD1, INPP4A, SYT11, EZR, CMPK1, DDX3Y, RER1, AGTRAP, SRSF1, MRPS12, CALR, STK4, CCNH, IDH2, BIN2, YPEL2, LMO7, ARPC3, UQCRC1, AIF1, SLC7A6, GBP5, TMEM243, GZMA, PHF14, DGKA, NABP2, CD70, APOBEC3H, SET, ABI3, SAP30BP, RIPOR2, ZNF397, CDC40, C12orf75, APMAP, PRKAR1B, TMEM123, TNIK, INO80E, SOX4, PPP1CA, LITAF, IFITM3, ALDOA, STK17B, KLRF1, STK17A, ZFP36, CD48, ESD, LCLAT1, SMAP2, PADI4, WSB1, LINS1, DHX36, PSMB6, PTPN7, TNRC6B, ANKRD26, GPI, TCEA3, MYOM2, SPEN, ZNF638, TTC9, NKG7, LEF1, STT3B, PHF3, HSPB1, HLA-DPA1, ATP6V0B, LBH, FOSL2, CCL5, MDM4, EVL, POMP, FCRL3, NHERF1, CST7, MYC, KXD1, TUT4, PNISR, DUSP2, UBASH3B, GNG2, ITGA6, TRMT13, CAND1, TESC, SELENOK, CTSW, CLIC3, ZNF512, NT5E, TNFRSF4, HIF1A, SPINT2, NUCB2, SYNGR2, RESF1, CHD2, SELENOW, NCBP2AS2, CREBZF, GSTM3, BATF, RGS1, PSMA1, ZNF493, GLG1, ABLIM1, FCRL6, PUS7L, EMC4, SH3BGRL3, TRADD, PLCG1, PRR13, TRABD2A, ABT1, MSC, EPHX2, LENG8, TXK, CCDC141, TMEM14C, SECISBP2, GATA3, NAA16, CCR4, ENOSF1, HLA-DRA, SATB1, KLF2, DHRS7, HLA-DMA, SDHB, MXRA8, G6PD, RAB9A, TUBB4B, TRAF3IP3, WDR83OS, NDUFB9, PDIA6, PRMT2, BCL11B, SUSD3, NOSIP, PCBD1, PNN, HMGB2, ADD3, TNRC6C, TMEM179B, SUPT4H1, CLEC2B, CDKN2A, UBAC2, CD248, ARPC5L, ARL4C, WDR43, PLP2, PATL2, NFATC2IP, KRIT1, PSMB8, TGFBR2, GNLY, SPSB3, TTC38, FGFBP2, COPE, PHYKPL, NDUFA12, NDUFV2, JAML, GAPDH, ASH1L, NCF1, NUAK2, CHD1, SMCHD1, STX16, PPP1R3E, CREB1, UBE2L6, SERTAD2, CCL3L1, GZMH, COX5B, MYD88, IL10RA, TENT5C, VIPR2, MMP28, TMEM245, MAP3K8, LDLRAP1, HLA-DQB1, RSRP1, YIPF4, SYPL1, BCL2L1, TTN, MYL12B, CRIP1, CLEC2D, RPIA, TXN, CNST, APBB1, BSG, BEX4, CAPN7, HBB, ZNF10, MICU3, H1-4, LARS1, GLIPR1, SEC61B, PAICS, ADK, ROBO1, ADRM1, ITGB1, REG4, IVNS1ABP, S100B, KLHL6, CHURC1, ZNF302, PRPF8, PTTG1, PSMD8, RILPL2, NPDC1, TPST2, EPB41, PRKCA, PDK1, SEC11C, REEP5, CD5, P4HB, MAML2, CKLF, TTC3, UBE2J2, ADGRG1, DEFA3, DNAH6, UBE2V1, NAP1L1, HLA-DQB2, MYCBP2, PPP1R18, PTGER2, KIR3DL2, RNF166, ITGB7, LGALS1, OGA, TMIGD2, RBM39, OXNAD1, FAS, CD96, GABARAPL1, GGNBP2, RBM8A, SSNA1, HLA-G, SCAND1, PLAAT3, PSMB9, CARS1, BUD31, PIN1, PTPRK, MYO1G, COX8A, ARID1B, ARID5B, DIP2A, ANXA5, AQP3, FOXP1, TCIRG1, PAXX, GIMAP2, NOG, CD99, ACTN1, CD74, RBL2, KLF10, GYG1, SLC38A2, SP140, NRIP1, PHGDH, PLEK, ARGLU1, IQGAP1, PPDPF, KLF6, ATP6V0C, ZSCAN18, CD79A, IER2, IL6R, SNRPB, PGAM1, APOBEC3G, PLXDC1, STX17, THEM4, TPP2, CSRP1, ARHGDIA, DSTN, CCL4L2, HSPD1, RABAC1, PCM1, FCGR3A, CCL4, ADRB2, SSR4, SLC60A2, BEX3, PAG1, SLAMF7, RASSF3, CYB5R3, UBXN4, HOPX, COX6A1, EMD, CARD16, FBXW5, ZNF496, TMEM131L, HLA-DPB1, TNFRSF25, ZMAT1, ITM2C, OGT, SYTL3, NUCKS1, EPHA1, SENP7, TRAPPC1, RHOG, SYNGAP1, N4BP2L2, SAP18, MYL6, CAPN2, OTUB1, ANKRD44, NIPAL3, COMTD1, UBTF, JPT1, CHCHD2, PDE3B, CHD3, TAF7, PDE7A, TIGIT, ZNF141, GTF3C6, FHIT, BTLA, METAP1D

Column: 13238_2020_762_MOESM2_ESM.xls-Supplementary_Table_5C-Unnamed_1
Caption: Supplementary material 2 (XLS 3266 kb)
Genes (62): PSMA2, PCBP1, KLF6, SMCHD1, VIM, PARK7, SPEN, BPTF, MRPL10, LY6E, WAS, LAIR2, PDCD5, PSMC1, HLA-DQB1, KXD1, XRN1, SHISA5, TSPO, HLA-DQA2, UFC1, SNRPC, PSMB6, CHCHD2, RBM39, SATB1, COX5A, KHDRBS1, ZNHIT1, NUDT2, PPA1, PPDPF, COX8A, PCGF5, ATP5F1D, DDX17, CDK13, PNRC1, ATRX, CSNK2B, NBPF14, LUC7L3, HLA-DPA1, COX6A1, PTTG1, PSME2, P4HB, PRDX4, NKTR, TUFM, HLA-DRB5, UBE2V1, SMDT1, CASP4, PRR14, SF3A2, WSB1, PSMD8, EMD, ICAM3, EIF3H, ARRB2

Column: 13238_2020_762_MOESM2_ESM.xls-Supplementary_Table_6A-Unnamed_1
Caption: Supplementary material 2 (XLS 3266 kb)
Genes (894): YY1, NAPEPLD, SNRPB, TUFM, PLSCR3, CLDND1, RSRP1, PAXX, PRMT3, NREP, DNAJB1, KAT6B, DNAJB14, SBDS, SOD1, TMEM263, PPP2R2D, NPC2, NBPF20, RNASET2, SEPTIN7, KRIT1, TACC1, OPTN, RNASEK, ANKRD12, ARL2, CNOT4, EML4, RASA2, HNRNPL, TNFAIP3, CASP1, TRIM44, EOGT, APPBP2, COX8A, MDH2, ITPR2, PDE7B, GTF3A, IGFBP3, SERP1, PSMF1, ZFAND4, CDK12, IKZF2, LUC7L3, TNFSF8, DPP4, POM121C, CNPPD1, STN1, IKZF1, FNBP1, CD300A, TRADD, ABHD14B, NME3, COX5B, ROCK1, MARCKSL1, P4HB, LGALS9, C19orf53, IL17RA, TMEM219, CLEC11A, S100A4, SRRM1, AIP, DHX36, SAP18, NAP1L1, CHMP4B, AHNAK, NME2, CNBP, SLC38A1, METTL26, SLC39A10, ADRM1, GSTK1, GSPT1, N4BP2L2, TIA1, KDM4B, SLC3A2, ADD3, PUM2, RBL2, C1orf162, BCL2, EIF1AY, POGZ, WSB1, TNFRSF10A, CALR, BHLHE40, U2AF1, VTI1B, CCNL1, ASH1L, MTPN, MEOX1, RAD21, TRIM56, MT2A, PPP2R5E, CUTA, PTPN4, NRCAM, DDX3Y, GSTM2, BRAF, INO80E, PSMC5, APEX1, KDM5A, GPATCH8, KANSL1, CLPP, ZNHIT1, CYRIB, NSUN6, INPP4A, UPF2, DNLZ, HAGHL, ADGRE5, CDK13, AKTIP, CASP4, ADTRP, NOL7, PSMB9, SLC50A1, MED15, VPS4B, CSRP1, S100A9, TCF25, SYNGR2, KRAS, DCAF8, EPM2AIP1, DGCR6L, NOG, PPP1CB, PRRC2C, GTF2I, COX5A, SSBP2, ZNF208, S100A8, CHORDC1, R3HDM2, RFXAP, SELPLG, RAC2, ARID1A, SNRK, MARCHF3, NSG1, LRPAP1, ZNF10, CHPT1, WAPL, CD74, TMEM41B, OGA, UCP2, PRPF38B, TSPO, RNF113A, ATP11B, PSMB1, ZBTB11, ATP5F1D, RCC1, BTG2, ABLIM1, PFKP, PBXIP1, EFR3A, LY6E, SET, CD151, PNRC1, IRF1, STK4, ETS1, ZNF609, ITGB7, EIF3G, DYNLRB1, GIGYF2, PHB2, RAP2B, BSG, SEC61B, TCAF2, LTN1, CNPY3, CCNT2, IL32, BIRC6, DYNC1H1, CBL, ITK, MAPRE2, ABT1, PDCD7, LDHA, ATP6V0C, UBE2L6, SDR39U1, CYB561, SNU13, CNST, PTEN, SENP7, FOXP1, CDK17, IER2, IL2RB, TPI1, NFATC2IP, ZNF292, FUS, AFF4, RFLNB, HELZ, DDIT4, B4GALT4, PCBP2, CD3G, MYO9B, PLCL1, CUL5, PTPRCAP, SMAP2, TRAPPC1, GNLY, DICER1, RASSF3, TTC13, CD99, KMT2A, RUNX1, KDM5D, CCDC88C, RICTOR, KMT2C, SNRPA, ANKRD44, PFKL, RER1, RNF167, OXA1L, BACH2, SLFN5, MAN2A1, UFC1, FLNA, PCSK7, PRDX6, MVP, MBNL1, NR3C1, ENOSF1, TC2N, ZMAT1, GPX4, UBE2I, PUS7L, PCBP1, TBCB, CALHM6, APC, HSP90AA1, NFKBIA, WAS, PTP4A2, JUN, SRRM2, PHACTR2, NUDT2, STK38, ICAM2, RAN, PPP4R3B, NIPBL, SMARCA2, ZBP1, DALRD3, ARHGDIA, MSH3, NIN, SPINT2, ZNF581, TMEM165, H1-10, SUPT4H1, REL, PLAAT4, ARID1B, CDC42, EAPP, PHF14, SH2D1A, VHL, TRABD, LAIR2, NUP133, FBXL8, CRIP2, SDHD, PCED1B, MON2, ZMAT3, MGST3, NDUFV2, CXCR4, EVI2B, SSH2, SYNJ2, PPDPF, PPA1, SMIM26, REX1BD, FNIP1, DENND4C, FMNL3, HVCN1, TRIM69, APRT, CDC40, CSNK2B, SHISA5, DEMA1, RBMX, ABTB1, NHP2, CRBN, SPOCK2, CEP85L, URM1, SMIM30, BIN2, CD96, CAB39, SELENOW, ISG15, PSMB10, MRPL21, SNX3, ZNF14, GLS, VOPP1, MAPKAPK3, CXCR5, SESN1, BCL9L, MAD1L1, SSR2, UPP1, TMEM179B, RAB1B, PECAM1, LCLAT1, TLE4, PURA, HELB, PKM, TRPM7, HERC1, RIPOR2, CRLF3, PTGER4, A1BG, SMG1, TMEM106B, PSME4, TAPBP, ZBTB20, FXYD5, TWF2, UBN1, TNIP1, RNF213, WHAMM, HNRNPR, WASHC4, BST2, NHERF1, ISG20, GADD45B, ITSN2, SF3B4, PIKFYVE, PPP1R2, SATB1, ZMYM2, CRIP1, TUBA1C, CELF2, TLK1, TGOLN2, WBP2, TECR, PRR13, AKAP9, APPL1, PIK3R1, SIGIRR, MAP3K2, DIP2B, SPEN, USP9Y, TRDMT1, TAGLN2, STK17B, VAT1, MAP4K4, TMEM131L, UHMK1, MYDGF, CD47, CISH, ARFGEF1, EHMT1, JMJD1C, DCTN2, FYRD1, MRPL57, ANXA5, FNTA, RETREG1, SH3BP5, RBM26, PLD3, IPCEF1, CUX1, GPI, RPRD1A, THEMIS, CBLB, LOC102724023, LYPLA2, POLR3GL, ARHGEF9, NCBP2AS2, MTR, NDFIP1, DHRS7, GAPDH, CD200R1, CPNE3, PRKD3, TNFRSF4, ZNF101, SCAND1, CENPK, PHF20L1, FAM117B, TRA2A, BAZ1B, ARPC5, GPBP1, NRIP1, ZYX, SNRPN, SF3A1, PLAC8, TNIK, ACTR2, RBM39, ATRAID, WNK1, ARID5B, ADAR, SLC7A6, SH3YL1, EDA, CHD2, LDOC1, DEFA3, AUP1, RIC1, SF3A2, TMC8, HAX1, MAML2, TPP2, STAT3, DOCK10, PI16, TAF7, SUZ12, NAA16, NSA2, TAGAP, FRYL, NMRK1, NUP153, GMPR2, BCL11B, SFPQ, PRKACB, KLF2, MINK1, AQP3, CXCR3, MT1X, NSF, KDELR1, PDS5A, PHF3, UBXN4, RNF125, SOCS3, RNMT, LBH, PRKDC, ZNF217, LYZ, OGT, MAPK14, ZMAT5, SLC16A7, DENND2D, LGALS1, MDM4, EPC1, MALT1, COXFA4, ARID4B, IGBP1, NDUFC2, MT1F, HSPH1, NELFE, HERPUD1, FLNB, S100A10, BBC3, PSME1, DIP2A, RCAN3, TBCK, VPS8, REV3L, GLG1, RC3H1, LIME1, ITGA6, ARHGEF6, EIF3D, FCMR, TCF12, ISCU, NDUFB4, NECAP2, UBE2V1, VPS13A, DPP7, CAMK4, RAPGEF6, APH1A, REEP5, ATRX, PDS5B, PAG1, TFB1M, TAF15, NLRC3, RLF, DPYD, ERBIN, GPR15, SCYL2, IL6ST, MT1G, UBXN11, KRT72, MAL, HSF1, LETMD1, RPRM, EPB41, MRPL43, ANXA2, TCEA3, GPR183, ZC3HAV1, AK5, HLA-DPB1, CYB5R3, SETD5, SON, PRKCA, XPO1, PPP3R1, ZFY, S100A6, PSMG4, BIN1, BPTF, PSIP1, LSR, EIF4EBP3, HNRNPU, C1GALT1, RNF144A, S100A11, PRPF8, MYCBP2, NSD1, THUMPD1, TRMT1, MT1E, SNX29, EMG1, RALGAPA1, ABO, SENP6, RELA, SNX27, MAP3K1, COMTD1, NBPF19, GREM2, NFAT5, PCGF5, KXD1, TIMP1, SDF4, VWA8, KHDRBS1, PLEKHA1, CD164, MACF1, GABARAP, H1-4, SNRPC, CDKN2D, INPP5D, USP8, KTN1, EIF4H, TUBB, KDM7A, TTC14, PRDM1, ZRANB2, CLEC2D, COX6A1, CAMK1D, ARF1, GUK1, SOX4, SKIC3, ZMYM4, XRN1, HNRNPD, SLC16A10, PCSK1N, CCR6, DNAJC4, ATM, CEMIP2, CLIC1, RGMB, RFTN1, SORBS3, PIM1, THOC2, VPS28, CCND3, NKTR, PNISR, MAP4K1, ARHGAP30, CAPN2, HSD17B11, FMNL1, SELENOM, ZNF652, SMDT1, JUNB, RBCK1, SERPINB9, TASOR2, COMT, MICOS13, CMPK1, FLT3LG, IFITM3, PGBD4, CA5B, SEPTIN11, ARF6, WASHC1, HIPK2, PTPRC, PSME2, TMC6, PASK, FUNDC2, CDC37, TNFRSF14, HP1BP3, STAG2, GSTM4, PQBP1, KDM5B, MYLIP, ERP29, VIM, ATP5PD, CHD9, TGFBR2, SCAI, CEP350, OTUB1, SERPINE2, FAM8A1, MRPS2, NUCB1, DNAJC19, ARIH1, NDUFB9, CD55, MYC, PTPRA, ANXA1, HBB, PEBP1, VPS72, USP15, NIPAL3, SMCHD1, PLCB1, HMGA1, DDX24, CD37, PNPLA2, BET1L, TTC3, PTGER2, PSMB8, STK17A, TNKS2, UTRN, AOAH, CSGALNACT1, MYO1G, ANTKMT, IRF4, PDCD5, METTL5, SPSB3, AMZ2, XBP1, PAK1, MRPL34, TNRC6C, TUBA1B, PLP2, CTSA, ITGB1, UBXN1, RGS14, PHYKPL, IL2RA, ELF1, MRPS21, SRSF11, STT3B, HIGD1A, PDE7A, RIC3, ZFP14, KPNB1, NUP58, SCAF11, MSI2, ICE1, HPGD, ARL6IP5, TTN, FAM13A, NBPF26, SRI, SUPT3H, SLC12A6, PPM1B, DBNDD1, GPR174, LBR, DDT, SIGMAR1, CSTB, ANKRD17, GALNT2, CD8B, RGS16, ACAP2, GRPEL1, ARHGAP15, ACTN1, CHST2, ZNF426, PPP4R3A, PPIP5K2, FNBP4, EDEM3, PPP3CB, DLST, SPG7, SOCS2, DDX17, AAK1, UBE3A, ID2, LEF1, PRDX1, EMC4, CTCF, UVRAG, ELOVL5, USP33, PPIB, PXN, ARGLU1, RAP1B, NFATC1, DUSP2, DDOST, H2AZ1, ENO2, LRRN3, SACM1L, SLC36A4, NBEAL1, MLXIP, DCXR, ITM2A, SH2D2A, WDR36, CTSW, UTY, LUC7L2, TNRC6B, LNPEP, ZFP36, GPR171, CHD3, GSTM1, NPDC1, VDAC2, SMARCC1, SQSTM1, CNOT6L, S1PR1, GATA3, SH3BGRL3, MRPS34, EMD, PABPC4, LENG8, RASGRP1, SF3B1, ARRB2, RESF1, HIGD2A, GRAMD1A, INF2, JAK1, RNPC3, PIM2, PAK2, TOB1, PRRC2B, KDM2A, GMCL1, FAM107B, CD69, ARMH1, ALDOA, KLHDC7B, OSBPL8, ENO1

Column: 13238_2020_762_MOESM2_ESM.xls-Supplementary_Table_6B-Unnamed_1
Caption: Supplementary material 2 (XLS 3266 kb)
Genes (429): ITGA6, TMC6, CISH, NDUFB9, UFC1, PSMB8, DEFA3, DDX17, HSPA8, PHF14, ANXA2, H3-3B, CIRBP, PI16, MLXIP, MRPS34, SOCS1, RIPOR2, ARRB2, PSMC5, IL6ST, DENND4C, GATA3, ZBTB20, BATF, OXA1L, TNRC6B, NOG, KRIT1, ACTR2, ATP5F1D, SPSB3, ARPC1B, TNFRSF4, PSME2, SNRPN, ALDOA, PRDX1, MALT1, HAX1, TIMP1, ICAM2, SRSF11, BIN2, SERP1, IMPDH1, SLC75A1, ABLIM1, ABT1, PRDM1, SLC39A10, TNFRSF14, KMT2A, EIF3L, S100A9, MAL, SGSH, ABHD14B, PLAAT4, FOXP1, SMDT1, TINF2, ICAM3, CDC37, KANSL1, PSMB10, COX8A, FLNA, STK38, PSMF1, ANXA11, STK17A, PGAM1, EMD, TIGIT, GMPR2, TPI1, BTG2, NFKBIA, PEBP1, CD74, NAA10, AAK1, FAM174C, JUN, PSMA7, SERPINE2, KRTCAP2, NME2, NDUFC2, ADTRP, SPOCK2, MVP, S100B, RBCK1, HLA-DRB5, TSTD1, TAGLN2, ALOX5AP, N4BP2L2, SSR4, SNX17, NDUFA12, CALR, GTF3A, AFF4, P4HB, DHX36, RNF7, MYLIP, MT2A, ARF5, CRTAM, IL7R, WSB1, SDF4, COMTD1, FAS, NFAT5, DPP7, UBE2L6, ARF1, GPSM3, AIP, SCAND1, CHMP2A, HERC1, MRPL43, DOK2, TGFBR2, GNG5, HERPUD1, LRRN3, CD8B, NDUFB11, SLC3A2, SERF2, GSTM1, TC2N, LEF1, TXN, RBM39, REX1BD, JUNB, MT1F, GNPTG, ACTN1, SEPTIN1, TNFAIP3, COX5A, ARL6IP4, DDIT4, OAZ1, CCDC85B, DEMA1, PDCD5, IL10RA, LY6E, GADD45GIP1, LSP1, IPCEF1, RAC2, PPP1CA, PSMB9, PSMB1, ATM, PDIA6, MYL12B, TNFSF8, IGFBP3, CAMK1D, GMFG, EDF1, TUFM, KDELR1, PLSCR3, TNIK, TCF12, PIM3, SELENOW, RER1, GRPEL1, AMZ2, PPIB, TTN, FTH1, CXCR4, MRPL34, GTF3C6, SHISA5, MT1E, SELPLG, NKTR, PDK1, HLA-F, TMBIM1, TMBIM6, PRKACB, JAK1, PFDN1, ATP6V1F, SATB1, TUT4, SF3A2, SOD1, POLR1H, TAGAP, COX6A1, NT5E, LAIR2, GZMK, PUS7L, VPS28, RNASET2, SFPQ, SYNGR2, ARL6IP5, ANXA5, LUC7L3, ARID5B, S100A11, LDHA, SEC11C, NDUFB10, CAMK4, COXFA4, LYZ, MAP3K2, CRIP2, SERPINB9, TRIM56, WDR83OS, MTR, EMP3, GADD45B, CUTA, ITGB7, S100A4, SLC25A6, HINT2, BTG1, SNRPA, UBXN1, ZNHIT1, CORO1B, ANKRD12, ALKBH7, CELF2, PNRC1, PSME1, RNF167, MRPL20, IL32, CAPN2, RSRP1, NUDT2, SH3BGRL3, ID2, TMEM179B, KHDRBS1, NPDC1, CNBP, EEF1G, STK4, MBNL1, ARHGDIA, ZFP36, PCED1B, ABO, FNBP4, BBLN, DGCR6L, TSPO, RNF126, GSTK1, BCL11B, CHD2, TRPM7, UBXN11, GUK1, CSNK2B, LAPTM5, EIF3G, SQSTM1, PFKL, PBXIP1, TLE4, WAS, UBE4A, OPTN, NDUFS5, COX5B, MINK1, NDFIP1, MAML2, EIF3K, RAN, GPX4, CTSA, CD2, ERP29, PTPRC, NCBP2AS2, CIAO2B, FLT3LG, NHERF1, SSR2, RESF1, JMJD1C, PPP2R1A, HBB, LIMD2, TMEM106B, SAP18, PCBP2, S100A6, TRADD, PPTC7, EIF3D, METTL26, FAM13A, FXYD5, TMEM219, AIF1, PLAC8, SOX4, ITPR2, AOAH, RBL2, NQO2, MIF, UTY, PLP2, CD99, CSTB, CASP4, TRAPPC1, RETREG1, MSL3, KLF2, ARPC3, SHKBP1, CNST, RGS14, TTC14, CST7, GABARAP, SMCHD1, CD37, RNASEK, ATP6V0C, INPP4A, COX7A2, PDE7A, APRT, SRP14, HINT1, PHB2, DICER1, LGALS1, CSRP1, MYL6, ITGB1, LCK, NDUFV2, EIF3F, DUSP2, NSA2, CD8A, RHOA, PHF1, HIGD2A, NHP2, EIF3H, DPYD, PRR13, ATP5PD, ISG20, HAGHL, SNRPD2, CCR7, AUP1, UBE3A, SNU13, C19orf53, MT1X, PTGER2, ADGRE5, CASP1, CRIP1, PTPRCAP, CHCHD2, NME3, ACD, NDUFB4, S100A10, NBEAL1, ADRM1, UPP1, CD69, LBH, PSMD8, CLIC1, PCSK1N, TBCB, ZNF101, PIM2, PRKD3, PKM, AQP3, ISCU, BACH2, GAPDH, PCBP1, UCP2, AHNAK, MT1G, TNKS2, ANXA1, PARK7, RWDD1, ATP5MC2, LIME1, PIM1, PPDPF, VIM, OST4, LRPAP1, SIGIRR
